Paper: PMC11144268
Source: Rummagene, which extracts columns of genes from supplementary tables. Genes are given as human symbols even where the study used another organism, and not in the table's order.

Column: 41419_2024_6762_MOESM1_ESM.pdf-4-Antibody
Genes (17): ACADM, ACSL1, CD36, CPT1A, CPT2, CRLS1, DGAT1, DGAT2, FABP4, GAPDH, NR1H2, NR1H3, PGS1, PTPMT1, SLC27A2, SOAT1, SOAT2

Column: 41419_2024_6762_MOESM1_ESM.pdf-5-Antibody
Genes (7): ABCA1, ABCG1, ABCG5, HMGCR, LDLR, NFE2L2, SOD2
